Gene lists read by software from the paper's tables and supplementary files (Rummagene). Names were converted to human gene symbols, whatever the organism studied; row order is not kept.

Genes (97): CDKN1A, CP, FDFT1, GCLC, TFRC, STYK1, VDAC1, ELAVL1, LTF, HMGB1, ABCB6, DPP4, ITGB4, SQSTM1, TP53, ENPP2, CRYAB, SLC39A14, ISCU, CDH1, HIF1A, NQO1, LONP1, CTSB, GLS2, CHAC1, BAX, TPD52, VDAC2, CISD1, AIFM2, CD44, STAT3, GSR, CARS1, ATG7, HSPA5, SLC38A1, FBXL5, AGER, HSPB1, HMGCR, SLC25A37, EGLN1, ATG13, HMOX1, KEAP1, GCLM, HAMP, ACSL4, FXN, ZEB1, CDO1, OTUB1, ITGA6, STEAP3, GOT1, GSS, LPCAT3, ALOX15B, HSPA8, SLC40A1, CBS, CYBB, SLC1A5, ATP5MC3, CS, BECN1, SCD, G6PD, ALOX15, TLR4, SLC25A28, SLC3A2, PHKG2, VDAC3, ALOX5, NOX4, NEDD4, NOX1, SLC7A5, FANCD2, RAB7A, FTL, KRAS, SLC7A11, PEBP1, SLC39A8, HFE, TFAP2A, NCOA4, NFE2L2, PGD, NFS1, GPX4, FTH1, SLC11A2
Column: peerj-09-11687-s003.xlsx-diff-gene
Caption: tissues (62 upregulated and 35 downregulated) in the TCGA cohort (Figs. 2A, 2B and **Table S3**)  62 upregulated and 35 downregulated ferroptosis-related genes identified in the TCGA cohort  Click here for additional data file

Genes (124): FANCD2, GSS, CDO1, PEBP1, NFS1, HSBP1, HSPA8, FXN, HIF1A, SQSTM1, PGD, CTSB, MDM2, STYK1, NQO1, VDAC1, HSPB1, NCOA4, TLR4, ATG13, KRAS, VDAC2, LONP1, COQ10B, BRAF, ATF4, SLC1A5, NOX4, CS, RAB7A, ELAVL1, CHAC1, BMAL1, ENPP2, AKR1C3, GPX4, ISCU, SLC39A8, CRYAB, LTF, SAT1, SLC40A1, CBS, BECN1, ATP5MC3, OTUB1, AGER, BAX, ALOX12, SCD, ALOX5, LPCAT3, SLC38A1, STAT3, G6PD, CDH1, BRD7, BAP1, ATG7, CP, NEDD4, FTH1, TFRC, ABCC1, AIFM2, ALOX15, FTMT, SLC7A5, FTL, IREB2, GLS2, CD44, FDFT1, GCLC, CARS1, STEAP3, SLC25A28, ITGB4, EGLN1, HAMP, FADS2, TP53, FBXL5, PTGS2, NOX1, CYBB, HMGB1, DPP4, HSPA5, MYC, GSR, AKR1C2, ACSL4, ZEB1, HMGCR, GOT1, PHKG2, NFE2L2, ACSF2, TFAP2A, HFE, ACACA, SLC39A14, GCLM, TPD52, ITGA6, COQ10A, VDAC3, PRDX6, SLC7A11, ALOX15B, LAMP2, CDKN1A, ATG5, ATG3, SLC11A2, SLC3A2, KEAP1, CISD1, HMOX1, ACO1, SLC25A37, MT1G, AKR1C1
Column: peerj-09-11687-s002.xlsx-Table_S2-List_of_ferroptosis_re-ABCB6
Caption: basic characteristics of these patients. A total of 125 ferroptosis-associated genes (as listed in **Table S2**)  List of ferroptosis related genes used in this study  Click here for additional data file

Paper: PMC8272465
